Source: Rummagene, which extracts columns of genes from supplementary tables. Genes are given as human symbols even where the study used another organism, and not in the table's order.

Genes (6): DBH VIP TFF2 NOS1 CARTPT GAL
Column: ijms-19-02962.nxml--Antigen
Caption: of nitrergic nerves substance P (SP), as well as cocaine- and amphetamine-regulated transcript (CART) (**Table 3**)  Description of antibodiesPrimary AntibodiesGALnNOSVIPSPCARTNeu-1DBHSecondary AntibodiesAlexa fluor 488Alexa fluor 546

Paper: PMC6213500
